Paper: PMC11943677
Gene lists read by software from the paper's tables and supplementary files (Rummagene). Names were converted to human gene symbols, whatever the organism studied; row order is not kept.

Column: materials-18-01234.nxml-Table_1-Unnamed_0
Genes (84): BMP7, BMP6, AHSG, CSF3, FGFR2, EGFR, CTSK, COL2A1, FN1, TNF, GLI1, SERPINH1, IGF1, BGLAP, TGFB1, TWIST1, TGFBR1, TGFB2, CHRD, COL1A2, SOX9, ANXA5, SMAD4, COMP, COL5A1, ICAM1, COL15A1, COL14A1, CDH11, VEGFB, MMP8, DLX5, ACVR1, IGF2, CD36, PHEX, ITGA3, TGFBR2, ALPL, BMPR1A, FGF2, TGFB3, IGF1R, COL1A1, NFKB1, GDF10, FGF1, ITGB1, SMAD5, COL10A1, ITGAM, VEGFA, SP7, BGN, MMP10, ITGA1, IHH, NOG, MMP9, CSF2, SMAD2, COL3A1, FLT1, SPP1, PDGFA, BMP5, BMP3, BMP2, RUNX2, CSF1, SMAD1, VCAM1, SMAD3, EGF, BMPR1B, VDR, BMPR2, TNFSF11, MMP2, BMP4, BMP1, CALCR, FGFR1, ITGA2
